Paper: PMC11341845
Source: Rummagene, which extracts columns of genes from supplementary tables. Genes are given as human symbols even where the study used another organism, and not in the table's order.

Column: 41467_2024_51310_MOESM4_ESM.xlsx-Figure_1_and_Tables_1-2-Unnamed_14
Genes (6): CDH4, PEX1, TBCK, HERC2, CACNA1C, CNOT3
